Source: Rummagene, which extracts columns of genes from supplementary tables. Genes are given as human symbols even where the study used another organism, and not in the table's order.

Genes (8): SLC7A6 SLC7A1 SLC7A8 SLC7A7 SLC7A2 SLC7A5 SLC38A2 SLC38A4
Column: 40104_2015_Article_12.nxml--Unnamed_0
Caption: of placental amino acid transport systems prior to the emergence of fetal growth restriction [77,8**1**]  Primers utilized for quantitative real-time PCR analysisSLC7A1SLC7A2SLC7A5SLC7A6SLC7A7SLC7A8SLC38A2SLC38A4

Paper: PMC4407308
